Source: Rummagene, which extracts columns of genes from supplementary tables. Genes are given as human symbols even where the study used another organism, and not in the table's order.

Genes (9): IFI27 SNCA GYPB ISCA1 XK HBG2 HBD CA1 AHSP
Column: v1.xml-Table_1-Upregulated_Genes

Genes (8): POU2AF1 PAX5 TTC3 BLK FCMR FCRLA CCR7 MS4A1
Column: v1.xml-Table_1-Unnamed_3

Paper: PMC3518581
